Paper: PMC5216611
Gene lists read by software from the paper's tables and supplementary files (Rummagene). Names were converted to human gene symbols, whatever the organism studied; row order is not kept.

Column: ddw206.nxml--Gene
Caption: in all PD. For the list of signals that achieved P < 1E-6 see **Table 3**  Signals that achieved P < 1E-6 in GWASGeneSPAG17OTOL1MYOZ2_USP53LHFPL2PREPAQP1SMKR1TRPS1DOCK1KLHDC1_ARF6TPM1LOC339298PHF21BLPPR1
Genes (5): KLHDC1, LHFPL2, OCA2, TPM1, TRPS1

Column: ddw206.nxml--Unnamed_2
Genes (11): AQP1, DOCK1, LHFPL2, OTOL1, PHF21B, PLPPR1, PREP, SMKR1, SPAG17, TPM1, TRPS1
